Paper: PMC12370925
Source: Rummagene, which extracts columns of genes from supplementary tables. Genes are given as human symbols even where the study used another organism, and not in the table's order.

Column: 41467_2025_60564_MOESM1_ESM.pdf-1-Gene
Genes (30): CHEK2, ACSM6, CDHR2, FSHR, BRCA2, SLC26A5, CEACAM8, PALB2, FANCM, DHRS4L2, CCDC40, GSTA1, SELP, SAMD15, ZSCAN22, MBP, RAD51D, TP53, ZNF404, LCP2, MAPK12, FANCG, WDR93, BRCA1, PRDM2, GEMIN2, TTLL9, MKI67, TTC4, FBP1

Column: 41467_2025_60564_MOESM1_ESM.pdf-2-Gene_Chromosome
Genes (28): ACSM6, TP53, TTC4, FBP1, ZNF404, FANCM, DHRS4L2, SLC26A5, MKI67, MAPK12, LCP2, SAMD15, GSTA1, FSHR, RAD51D, CHEK2, CCDC40, WDR93, SELP, TTLL9, MBP, CEACAM8, PRDM2, ZSCAN22, CDHR2, GEMIN2, FANCG, PALB2

Column: 41467_2025_60564_MOESM1_ESM.pdf-4-Gene; 41467_2025_60564_MOESM1_ESM.pdf-5-Gene
Genes (35): FANCM, RAD51D, PCDHGC5, ZNF404, DDX56, GSTA1, MBP, CCDC40, SDK2, FAT3, GEMIN2, PREX2, TTLL9, SAMD15, CDHR2, MSH6, SLC26A5, NDOR1, CHEK2, TTC4, DSTYK, DHRS4L2, MKI67, FANCG, PRDM2, ACSM6, BRCA1, ATR, PALB2, CEACAM8, SERINC3, BRCA2, CASP8AP2, WDR93, LCP2

Column: 41467_2025_60564_MOESM4_ESM.xlsx-Sheet1-AAMDC
Genes (846): CDHR2, BRCA2, FCGR1A, CASP8AP2, TRPV1, CDIP1, CDH26, TYK2, DLD, TRIM31, ITGA3, FAT3, ATM, PARN, ZNF880, CEP152, DLGAP1, DEFB115, TAF6, TUB, GLT1D1, CCNT2, CDH3, USP17L1, C4orf46, PFDN6, ANKS4B, CSF2RB, CLSTN1, ZNF8, CLSTN2, IL5RA, USH1C, MTHFD1, TEK, ECD, MTHFR, PXK, TAB2, TTC7A, CDH1, ABCC1, SUCO, SERGEF, NTRK1, KLF3, KRTAP25-1, MOS, E2F3, PLCL2, CMA1, DNAJC9, RHOBTB1, ATP2B2, ACSM6, TOB2, DEPDC5, GJB2, GLMP, PPFIBP1, NRN1, SYT1, NELL1, XRCC2, PCDHGB5, ATP1A4, ADCY10, CHEK2, SFRP5, KIRREL2, SH2D3C, EPCAM, ARHGAP35, MAP3K1, ABCB5, XRCC1, HRG, PER3, RRBP1, ZSCAN22, TRIP13, SETX, TRIOBP, NLRP12, PAPSS1, MRE11, ELAC2, ABCA1, HBP1, PCDH20, PTGER4, NHP2, PLGRKT, ERAP2, DUSP12, CHRND, AMZ1, SMARCE1, C7, CDK5RAP2, WDR7, ZNF266, PPP1R42, CEACAM1, CRACR2B, IL10RA, PRMT9, NUPR1, AARS1, MAPK9, BRCA1, BAG1, PLG, ANKRD23, PXDN, CDKN2A, SDHB, ACSBG2, MCM6, DPPA3, ELMO2, PATE3, ARL5C, AR, STC2, LDLR, EID2, DLG1, DARS2, BIN1, ANP32E, EIF2S2, LY96, CNTD1, N4BP2, VLDLR, ANKRD54, CNTN5, PLEKHG5, NCOA6, SORD, XPNPEP1, RBKS, RNF34, PDZD8, RAD51C, PAQR3, BIN2, SETD2, SAXO2, TNS1, FANCM, PGM5, ECM1, TCF7L1, PPP2R1A, ACSL1, TFAP4, MBP, CFAP70, LCP2, MED16, PTPRF, VCL, MLH1, AOC2, PPIE, RAB34, NRBP2, STAB1, SAMD15, PCDHGA4, REST, TARS3, ZNF510, KIF26B, RIGI, USP49, CDCA5, RNASEL, ZBTB40, WTAP, SEMA6D, ALKBH8, CNTN6, EXOSC10, ASCC1, XPC, RIPK4, SLC37A4, TYR, GEMIN4, ADGRG7, DEFB132, TLDC2, MCTP1, FGF19, APCDD1, PHC2, CACNA2D1, LACTB2, NAP1L4, C2, PIK3R3, TLN2, GPR55, PDCD6IP, HLTF, TTC21B, OSBPL9, CTNNB1, DHX37, SKA2, ELP3, ECT2, ATXN7, PYGO2, PRAMEF17, ZNF816, PPP3CA, CCDC40, TLR4, ARID4A, RABL6, ARHGEF10L, TP53, LOXL4, NLRP7, HPGDS, GRB7, PKP4, MMP1, IGF2BP1, ZNF385B, C3, NECTIN2, PGLYRP3, MBD2, STK36, ILK, PCDHB3, SAXO1, BRIP1, SFPQ, GATA3, RECQL, PKLR, CLDN3, SERINC5, PCDHGB2, IL23R, NLRP2, DSP, NEK1, GK2, H2BC17, ACOXL, UFM1, ROBO2, SZT2, RBBP8, PRKRA, PCDHGC3, ADH7, FBH1, PAPOLG, PTPRD, GAPDHS, DICER1, TBC1D23, NCR3LG1, ECPAS, CD96, ARID5B, CFH, FSTL1, FCGR2B, LAMP1, FPGT-TNNI3K, DOK4, GFM2, ERCC8, IFNW1, USP25, DRC11, FZD2, DSG2, APAF1, PRDM2, GALNT2, CBX2, RASAL2, ITGA2B, HNRNPCL3, CGNL1, CITED2, DNAJA4, RAD51B, EXOC6, LIPM, NTRK2, ZDHHC2, IRAK2, GLI2, CXCL10, MTFR1L, HNF1A, SLC12A4, MSH4, SCYL3, HABP2, BARD1, ANKDD1B, RASIP1, CLEC11A, NEIL1, PRELP, PRKAR2A, CLSTN3, GMFG, SLC19A1, NUP210L, TTC4, FARP1, SLC44A2, MAPK14, WEE2, RAD17, EXO1, NUP58, MCM4, FLT4, PSMC3IP, PELO, MXRA7, PARP2, TRIM32, FBN1, NCF1, IK, DEFB128, WDR93, NBN, TAX1BP3, ROBO4, THBS4, MELK, PTGS1, SLC26A5, DCLK1, MASP2, ZNF335, SHC2, RAB42, FANCL, FANCG, DCHS2, UBE2U, NRXN1, ADAM20, XAB2, ERCC3, PDLIM1, MMP21, TMEM221, BTN3A2, IFIT1, TRIM71, KIAA0319L, RARS1, DDX56, DNAJC10, OBSL1, PCSK4, KLK7, ADAMTS5, DTNA, NOTCH4, RTEL1, OXSR1, TF, CAV3, PTGDR2, ZNF528, PRODH, TUBGCP2, MKI67, SPSB2, ETV5, LRRK2, B4GALT7, FDFT1, DNTT, GP6, C9, RAD51D, TIMELESS, ADA2, EIF4EBP2, TRMU, ZNF195, PCDHGA9, HOXC11, DUOXA2, CHAF1B, NAE1, TIMM44, FANCA, CTC1, SBF2, EIF2A, CCHCR1, LCN2, ZNF404, NEK8, MLN, MAD1L1, CYFIP2, CYP2R1, LRP4, DUSP10, UBA7, SPOP, PTEN, KHNYN, ASTN2, SIDT2, SLC16A1, VRK2, URB2, IFNAR2, TSPO, CFAP99, TACC2, HPS6, THPO, NOG, LIF, CCL5, R3HCC1L, RAB25, SPIRE2, CPT1B, RORA, RBBP8NL, METTL21A, GCNT3, CAPN15, EVPL, ZNF358, GYS1, PAPOLA, ZNG1A, BATF2, EXOSC1, FLRT2, NDOR1, SCMH1, PCDHGC5, STK11, RNF135, BLM, SASH1, MISP3, NOTCH3, ARHGAP28, CD101, CTCF, CASP8, PREX2, LRRCC1, ATAD3C, CAPN5, PIK3CG, CNKSR1, PGLYRP4, IFIT2, MAP3K5, JMJD8, CDH18, GSN, IFNA10, CTSH, ABCA4, TMEM59, ALOX15, PBK, DOCK1, ZHX1-C8orf76, ARPC1B, NUP210, SLC36A1, DPF3, CD109, RAD52, DGUOK, SLC6A2, POLG, RNF138, MAP3K9, MEOX2, DDX43, NLRP1, CNR2, LAMP5, ZFR2, FANCC, MLH3, CYP26B1, SALL1, LONP1, CD46, CREB3L4, KLF12, DKK3, CENPT, FAM120A, ECSIT, TXNDC11, RNF187, NPR3, NID2, PAFAH1B2, BAZ1A, CEP250, BOC, PRAC2, DGKZ, CCM2L, GNA14, RLF, GFRAL, EQTN, UGT1A1, CARD14, SPTBN5, STARD5, MAPK12, ACOT11, AREL1, LRTOMT, SHCBP1, ENAH, STK31, CCT6B, CD44, RAD50, SSC5D, SMPDL3A, RBM6, OSBPL1A, MLANA, PLPPR3, FBXW7, LTA4H, TTLL9, VARS2, FMO1, RAD18, RNF44, IFIH1, RREB1, FOXA3, DSG1, SPINT1, H4C16, TUBE1, TBC1D2, PCDHA11, FOLR1, KLHL17, ALPK1, THRA, EIF4G2, MAP3K11, TSPAN15, ABCC10, ERBB3, FRS3, NXPE2, GOT1, MRPS9, POLQ, NBPF3, AIF1, PPP1R12A, TMEM254, MC1R, DIAPH3, TRIM6, PPIP5K1, MSH6, LIM2, ENTR1, GEMIN2, CDNF, TROAP, RB1, PLCG2, ATR, SF3A3, CLEC10A, MFAP5, GJA10, MDC1, PDIA4, SDK1, NSA2, MCL1, MANSC4, GPR155, ETV4, GHSR, XAF1, AP2S1, THAP5, NWD1, SYN3, EMP1, LMO4, MAP2K4, KARS1, ZNF521, DUOX2, PTGES3, SDCBP2, PIK3R1, FASTKD2, LPL, SRGAP1, HEATR1, PIK3C2G, RCHY1, TCEA1, ZNF778, BABAM1, NR0B2, RECQL5, UMODL1, PSAP, SIVA1, ZFYVE1, EGFR, CELSR2, RTTN, HDAC1, ASIC3, NEK9, RHOF, RP1L1, LHX1, ZNF560, GPRC6A, GRIP1, CCDC110, SQOR, BAHD1, SKA3, PLAT, TSC2, STAG3, CDC20, MAGOHB, RAD21, HNF1B, FRRS1L, XYLB, TUT1, FPGS, NLRP11, USP6, USP54, CIP2A, SLC27A5, SPATA18, PRKCE, SUCLG2, ANXA4, PCDHGA5, IL33, SQSTM1, LSM14A, ALDH1B1, FAT2, PDIA5, TNFAIP6, FCGR3B, BMERB1, ERCC2, BCHE, JAM2, ALCAM, PIK3CA, ADCY4, GSTA1, MPND, STARD9, PRPF19, RHNO1, NRCAM, PSMD13, CCR3, DCTN1, SIGLEC1, ZFP36L2, CATSPERB, LCNL1, TRIM63, APOC3, DDX25, SPAST, CCNT1, FERMT2, STMND1, CTBP2, CCAR1, SECTM1, CREB3L3, MPZL2, ACSM5, SNRNP200, RBM19, SDK2, GRHL3, ADAM8, POM121C, CA9, ERCC4, NT5C, APBB2, FREM1, PDIA3, VANGL2, FSHR, RNASE7, DDX39B, LARP4, AKT1, FHIP1B, MDM4, MYG1, IRF3, WRN, ANXA3, PREX1, PRDM7, FANCD2, MSH2, CEACAM21, ITGB3, FAM219B, CCND1, EP300, PCDHGA3, DUSP16, PPP2R3A, METTL17, EIF2B3, ERCC6, S100A13, SLX4, DHRS4, CFAP206, PLCH1, SPINK5, QRSL1, ZNF257, PMS1, IL18RAP, TNFSF18, FUZ, GTF2H3, WDHD1, SERINC3, CD244, RIC1, FKBP1B, TXLNA, PTGIS, GTF2H1, EYA3, LAMC2, ASPM, CHD6, GLP2R, TINAG, HPCA, NUP188, OGG1, BAP1, TRIO, NEDD9, FBP1, SPPL2A, SELP, ARID1A, DSTYK, NF1, RMDN1, ARHGEF2, FECH, JAK2, EZH2, TBX3, TRAK1, PDE4B, AGL, SETSIP, SNX8, MUTYH, ACTR1B, BMP5, FES, SVIL, CBX8, PTPN11, MME, CHAC1, PALB2, ICAM1, PBX4, SRA1, SNAPC1, APEX1, BCL9, CDK5R2, DNAJC5B, CDK13, CDKN1B, LRRK1, BUB1B, USP19, ANKRD2, MFN1, LRBA, GART, GHR, IL2RB, MED1, ME1, MAP4, XRCC3, WRAP53, SPHK1, NOTO, CRLF3

Column: 41467_2025_60564_MOESM8_ESM.xlsx-Figure_1-Gene; 41467_2025_60564_MOESM8_ESM.xlsx-S_Figure_2A-Gene; 41467_2025_60564_MOESM8_ESM.xlsx-S_Figure_2B-Gene; 41467_2025_60564_MOESM8_ESM.xlsx-S_Figure_2C-Gene; 41467_2025_60564_MOESM8_ESM.xlsx-S_Figure_2D-Gene; and 2 more
Genes (13): FANCM, RAD51D, BARD1, BRCA2, ATM, TP53, CDH1, PALB2, RECQL, RAD51C, CHEK2, BRCA1, NF1
